Gene lists read by software from the paper's tables and supplementary files (Rummagene). Names were converted to human gene symbols, whatever the organism studied; row order is not kept.

Genes (11): BBS9, C12orf57, C2, C3, C4A, C5, C6, C7, C9, PLAC8, SUPT20H
Column: 1471-2350-13-73.nxml--Carrier_ID
Caption: Genomic analysis consented detection of the causative DMD mutation in all subjects analysed (Table **2**)  Molecular characterization, X-inactivation pattern and transcriptional analysis results in symptomatic and asymptomatic carriersC1C2C3C4C5C6C7C8C9C10C11C12C13C14C15C16C17C18

Paper: PMC3459813
